Paper: PMC7333739
Gene lists read by software from the paper's tables and supplementary files (Rummagene). Names were converted to human gene symbols, whatever the organism studied; row order is not kept.

Column: v1.xml-Table_1-Nucleosome_remodeler_family
Genes (23): BTAF1 CHD2 CHD3 CHD4 CHD5 CHD6 CHD7 CHD8 CHD9 CHDH EP400 ERCC6 ERCC6L HELLS HLTF INO80 RAD54L RAD54L2 SHPRH SMARCA2 SMARCA4 TTF2 ZRANB3
